Paper: PMC9014446
Source: Rummagene, which extracts columns of genes from supplementary tables. Genes are given as human symbols even where the study used another organism, and not in the table's order.

Column: main.nxml--Primer_Name
Genes (11): MAP2, S100B, SOX2, OLIG2, GFAP, CD24, OLIG1, GAPDH, NES, NEUROD1, AQP4
